Paper: PMC12738899
Gene lists read by software from the paper's tables and supplementary files (Rummagene). Names were converted to human gene symbols, whatever the organism studied; row order is not kept.

Column: 41467_2025_Article_66204.nxml-Table_2-Unnamed_7
Genes (51): ABCA3 AIFM2 AQR ARHGAP26 BBS9 BID CACHD1 CDC42BPB CLCN1 CRADD CSF1R CTSG DGKG DNAH11 DOCK9 DPY19L4 EPB41L4A EPHB6 EXTL3 FAM53B FBLN5 FBXO42 FOXP1 GLIS1 GRK5 GSG1 HBS1L IBTK KAT6B KIAA1549L KSR1 LAPTM4A MGAT5 MRTFB NCBP3 NOD2 PLEKHG1 RASSF3 RPTOR SAMD12 TACC3 TERB1 TMED3 TRIM56 TSGA13 UHMK1 USP25 UST VKORC1 VPS35L ZPLD1

Column: 41467_2025_66204_MOESM1_ESM.pdf-0-Unnamed_3
Genes (22): ABI1 ANKHD1-EIF4EBP3 ANKS1B BDH1 CD44 CEP126 DOCK9 EPHB6 FOXK2 GDPD5 GXYLT1 HIP1 MICAL3 NAA20 NEK6 PTGDR RASSF3 SYNJ2 TMEM52B VPS37C XK ZSWIM4

Column: 41467_2025_66204_MOESM1_ESM.pdf-1-FBLN5
Genes (18): ANKRD50 C5orf46 CACHD1 CAMTA1 CBY3 EPHB1 FAM53B ITGB1BP1 JAML LYST MCCC1 PDPN PHACTR1 PLEKHG1 PTDSS1 SPARC THSD4 XK

Column: 41467_2025_66204_MOESM1_ESM.pdf-2-TUT1
Genes (17): ABCA3 AIFM2 ARHGAP26 ARHGEF10 ATP2B4 B3GLCT CPA4 CRADD CTSG EIF2AK3 LRRK1 NOD2 RAD51B SIK3 TAB1 TACC3 XK

Column: 41467_2025_66204_MOESM1_ESM.pdf-3-BLOC1S5-TXNDC5
Genes (22): AGRP ATP9A CCDC149 CILP2 CMTM4 CTSZ DPY19L4 IQCK JARID2 LAMB4 MAP2 MAP7D1 NCOR1 NOD2 PRKAG2 RSPO2 SAMD12 SRGN STX6 USP25 XK XXYLT1

Column: 41467_2025_66204_MOESM1_ESM.pdf-4-NA
Genes (16): BBS9 BCAS3 BDH1 BID CLCF1 COL14A1 FBXO42 FRMD4A FSTL4 IRF2 MED13L MSI2 POLDIP3 UVSSA XK ZFYVE9

Column: 41467_2025_66204_MOESM1_ESM.pdf-5-RNF216
Genes (16): ATAT1 BCL11A CDC42BPB COL23A1 CSF1R DNAH11 FBLN5 FSTL4 GPR137B MGAT5 MTURN SLC5A6 SLTM TOP3B VCL XK

Column: 41467_2025_66204_MOESM1_ESM.pdf-6-DRG1
Genes (16): ANKFN1 CLCN1 FKBP5 GSG1 IBTK ITIH5 LAPTM4A MYB SPRYD4 SYNRG TBC1D22A TBCD TEAD1 UST VKORC1 XK

Column: 41467_2025_66204_MOESM1_ESM.pdf-7-LINC00841
Genes (19): ABCA3 ACSL6 AQR ARHGAP26 ATP10A CDON DGKG FAM120A GRHL1 IFNL4 INSC KIAA1549L LRRK1 MOB3A MSI2 SDK1 SEZ6 TSGA13 XK

Column: 41467_2025_66204_MOESM1_ESM.pdf-8-EML1
Genes (30): AGPAT4 ANKDD1B APBB2 BACH2 CYP27C1 DAPK1 DNAH3 DNAJC6 FARP1 GLIS1 GOLGA3 GPBP1L1 KAT6B MISFA MRTFB NCBP3 NEK6 NUP214 PLEKHA7 PPM1J RNF175 SETD2 SNX27 TIAM1 TMEM106C TSPAN5 VAV3 XK ZNF423 ZSCAN2

Column: 41467_2025_66204_MOESM1_ESM.pdf-9-NA
Genes (22): ACTN1 ANKRD33B AP3S2 ART4 ATP9A BCL11A CLCN1 DCAF10 DNAJC3 DNM3 EPHB6 GRK5 KSR1 MTMR10 NEURL1B NPFFR1 PLCB3 PRAM1 SLX4IP SULT1C2 TERB1 XK

Column: 41467_2025_66204_MOESM1_ESM.pdf-10-BTF3L4
Genes (21): ARHGAP15 ASIC1 BID ENOX1 ERICH6B FCER2 FECH FOXP1 HBS1L KANK3 KIZ MACROH2A1 MPO OGG1 POLR2H PTPRN2 RPTOR UCP2 VPS35L XK ZBTB20

Column: 41467_2025_66204_MOESM1_ESM.pdf-11-FGF11
Genes (12): CEP57 DDAH1 ENTPD4 HIVEP2 JAML MCTP1 MPV17 PPP1R12B PTGDR SPSB4 TRIM56 XK

Column: 41467_2025_66204_MOESM1_ESM.pdf-12-UCSC_RefGene
Genes (31): ABCA3 AIFM2 ARHGAP26 BID CACHD1 CDH23 CRADD CSF1R CTSG DGKG DNAH11 DOCK9 EPB41L4A EXTL3 FAM53B FOXP1 GLIS1 KAT6B KSR1 LAPTM4A MED13L NEK6 SAMD12 TACC3 TERB1 TMED3 TRIM56 USP25 USP32 VPS35L ZPLD1

Column: 41467_2025_66204_MOESM1_ESM.pdf-12-Related_Gene
Genes (35): ABCA3 AIFM2 ARHGAP26 AUTS2 BID CDH23 CRADD CSF1R CTSG DGKG DISC1 DOCK9 EXT1 EXTL3 FAM53B FKBP5 FOXP1 JAK1 KAT6B KSR1 LAPTM4A MED13L NAE1 NDC1 NEK6 NFKBIZ OGFRL1 SP4 TACC3 TMED3 TRIM56 USP25 USP32 VPS35L ZNF703

Column: 41467_2025_66204_MOESM1_ESM.pdf-13-CDC42BPB
Genes (27): AQR BBS9 CLCN1 DPY19L4 DST EIF2AK3 EPHB6 FBLN5 FBXO42 GRK5 GSE1 GSG1 HBS1L IBTK KIAA1549L KLF4 MGAT5 MRTFB NCBP3 NOD2 PLEKHG1 RASSF3 RPTOR TSGA13 UHMK1 UST VKORC1

Column: 41467_2025_66204_MOESM1_ESM.pdf-13-CDC42BPB_1
Genes (29): AQR BBS9 CASP2 COPG2 DPY19L4 DST EIF2AK3 EPHB6 FBLN5 FBXO42 GRK5 GSE1 GSG1 HBS1L IBTK KIAA1549L KLF4 MGAT5 MRTFB MTHFD1L NCBP3 NFIA NOD2 RASSF3 RPTOR SP3 UHMK1 VKORC1 ZNF664
